Paper: PMC7339598
Gene lists read by software from the paper's tables and supplementary files (Rummagene). Names were converted to human gene symbols, whatever the organism studied; row order is not kept.

Column: 12711_2020_556_MOESM2_ESM.xlsx-gene_positions-gene
Caption: GWAS. The lists of the QTL detected in the meta-analysis are in Additional file **2**  Additional file 2: Table S1. QTL detected for fat percentage in the meta-analysis. chr = chromosome, pos = position in base pair on UMD3.1 assembly, ARS-UCD2.1 = position in base pair on ASR-UCD2.1 assembly, p = p-value in the meta-analysis, dir = direction of effect in each of the GWAS (from left to right: Braunvieh, Fleckvieh, German Holstein, Norwegian Red, Australian bull dataset, Australian cow dataset, Montbéliarde, Normande, French Holstein), start = pos – 250 kb, end = pos + 250 kb, nSig = number of variants with a p-value ≤ 10−8 in the interval, nGenic = nSig associated with a gene, genes = genes in the interval with significant variants, cojo = p-value in COJO analysis for retained variants, or discarded/not present to indicate variants that were discarded or not included in COJO analysis), sameDirVal = indicates whether a variant had the same direction of Z-score in the meta-analysis and the validation analysis (- = not included in validation analysis, 0 = opposite direction, 1 = same direction), pVal = p-value in the validation analysis
Genes (237): TMEM63A TST BOP1 CAMSAP1 FYB1 MRPS30 EXOSC4 CSF2RB DIS3L2 FBXL6 SCRT1 RHOG CPQ GML LY6D HSPB9 EFNA4 GNB2 EFNA1 TSC22D4 TSPYL5 KRTCAP2 SLC33A2 ARHGAP39 GBA1 ERP27 NSF DGAT1 SCD ACACB PLCXD3 EMP2 LTBR ADAM15 SESN2 PYGB PEAR1 MACO1 SORCS3 SLC52A2 RETREG1 FDPS GALR2 GSG1 PLEKHA6 GPT TMSB4X BCAN GINS4 PSMB7 SLC15A5 ST8SIA1 ENTREP3 SLC39A4 POFUT3 NUP98 OC90 RICTOR LRRC14 CPSF1 CCDC152 EPHX1 TRAPPC9 MTX1 SLC16A3 HGH1 GPAA1 SWT1 FOXH1 KIFC2 CCDC57 CNP GHR RPL8 COMMD5 ZNF7 GDF6 LMAN1 ADGRB1 USP30 MROH1 GOLT1A LMO3 IVNS1ABP TMPRSS3 USP3 ZNF521 PTK2 EFNA3 PCYT2 CNNM2 FGF8 RECQL4 SYN3 DPM3 ANK1 MGST1 PAEP HSF1 LY6E OPLAH TGFBR3 PYCR2 CYC1 ARC ADAMTS12 RAB5C FBXO43 GPAT4 CHRAC1 ABCC9 THEM6 TONSL EXOC7 GOLGA7 SPATC1 PTDSS1 LYPD2 DHX58 PLBD1 SRP9 CLK2 WBP11 OSMR SLC37A1 CNR2 KCTD17 GPN2 ANKRD16 ZNF34 OXCT1 ABHD12 SVOP TASOR2 KCNIP2 ENAH KCNT1 RAB6A HEATR5A FAM135B RGS22 CYP11B1 DCST1 HERC6 DCT ZFTRAF1 NUP155 CD27 S100A5 GEM LYNX1 HSD17B12 IFFO1 FCGR2B DPP8 CATSPERQ FCRLA ITGA11 ZBTB7B STATH KCNQ3 ARHGDIB PTPRU TBCD NIPBL NKIRAS2 MRPL48 PPP1R16A CSN1S1 KAT2A GLT6D1 EFCAB6 KCNIP4 S100A3 OGA RERGL SHARPIN TAPBPL SLC50A1 PMVK PLXNC1 PAAF1 STK3 GUCY2C SLURP1 TSC1 FN3K MECR CEP83 RAD54B CSNK1D ANAPC11 FABP3 ART4 WNT7A PSCA DNAJB13 LALBA NKAIN1 FBXL22 PIK3C2G SLC19A3 AGO2 MPST LCN9 ERC1 PLEKHB1 REN SPIDR ABCG2 CD7 MAF1 EFR3A SOX13 ZACN ADCK5 TSNARE1 DCST2 SSTR3 RAI1 LRRC24 NCF4 MGP AGFG1 SERINC5 C1QTNF6 ETNK2 FASN HERC1 ZCCHC17 SMCO3 S100A4 ART1 CALCRL GIGYF1 KCNH4 GDI2

Column: 12711_2020_556_MOESM9_ESM.xlsx-gene_positions-gene
Caption: The DAVID functional annotation tool clustered 80 of 3**9**  Additional file 9: Table S6. DAVID analysis for protein percentage. Three clusters with the highest enrichment scores according to DAVID functional annotation clustering for genes associated with significant variants in the meta-analysis for protein percentage
Genes (38): CHI3L1 SNX15 UGT2B4 LALBA PYGM SLC22A10 STARD10 MUC1 UGP2 CYP11B1 ART1 STAT5A EXOC2 MGST1 PARP10 CSN1S1 ADH4 CSN2 SLC22A6 SLC4A4 ABO STAT3 SLC22A24 SLC15A5 CSN3 SEC16B PIGC UGT2A3 PARP8 NAPRT SULT1E1 CRABP2 UGT2B15 DGAT1 PABPC1 SLC22A8 UGT2B10 STAT5B

Column: 12711_2020_556_MOESM3_ESM.xlsx-gene_positions-gene
Caption: detected in the meta-analysis are in Additional file 2: Tables S1 and Additional file **3**  Additional file 3: Table S2. QTL detected for protein percentage in the meta-analysis. chr = chromosome, pos = position in base pair on UMD3.1 assembly, ARS-UCD2.1 = position in base pair on ASR-UCD2.1 assembly, p = p-value in the meta-analysis, dir = direction of effect in each of the GWAS (from left to right: Braunvieh, Fleckvieh, German Holstein, Norwegian Red, Australian bull dataset, Australian cow dataset, Montbéliarde, Normande, French Holstein), start = pos – 250 Kb, end = pos + 250 Kb, nSig = number of variants with a p-value ≤ 10−8 in the interval, nGenic = nSig associated with a gene, genes = genes in the interval with significant variants, cojo = p-value in COJO analysis for retained variants, or discarded/not present to indicate variants that were discarded or not included in COJO analysis), sameDirVal = indicates whether a variant had the same direction of Z-score in the meta-analysis and the validation analysis (- = not included in validation analysis, 0 = opposite direction, 1 = same direction), pVal = p-value in the validation analysis
Genes (432): PLCXD3 ENDOU MYL7 MAF1 CDCA5 MATN2 CLK2 WWP2 LALBA STIM1 ARL2 HSF1 SFTPD TTC23L KCTD17 KANSL2 LYPD2 EZR BATF2 HERC6 MUC1 GBA1 MAPKAPK2 AGXT2 MAP4K2 FARS2 PACS1 RAD54B DYRK3 KLHL10 REN AEBP1 ADGRB1 UBL5 LMO3 CST6 PAAF1 SLC22A8 SART1 ANO6 CXCL3 NOTCH2 GALM LMAN1 CAPN1 RAB1A SRGAP2 RPL8 ASB8 CNP IVNS1ABP HPS6 CLCC1 SYT7 KISS1 CATSPERQ DDB1 RNASEH2A TONSL CCDC152 NKIRAS2 RNF121 CLN3 ABCG2 HCN1 ADAM15 TRIM46 EFNA1 SENP1 ADAMTS3 CD248 SCRT1 THBS3 DENND2D CRABP2 GML TSNARE1 LDB1 RICTOR KLF1 TVP23B SLC24A5 UGT2B10 ADARB2 OXCT1 GNG2 UCP3 ADCK5 PER1 RASGRP2 LYNX1 FARSA DGAT1 SLC35B4 EFNA4 PMVK ETNK2 FDPS UCP2 NAALADL1 NFAT5 TMEM167B HDAC7 FOSL1 ALOXE3 ZNHIT2 ODAM JUP SLC52A2 SYVN1 TSC22D4 THEM6 DSTYK CPLX4 MYEF2 LRRC24 CPSF1 PSMD5 GC FA2H CHUK TKFC KLF10 FASN EXOC2 PYGM GEM FBXL6 WDR47 NFASC KIFC2 FCGR1A DCT ARRB1 HSPB9 SNX15 COL2A1 FCRLA FAM186B MECR ARC PSPH HGH1 SHARPIN VAMP4 LY6E PLEKHA5 GHR GNB2 RNF125 KLC2 DRAP1 FRMD6 SPATC1 PPP1R16A KLHDC8A RAX NUP98 SLC15A5 STX5 BOLA1 MAT1A SYCE2 TCHHL1 LRRC14 C6 CHRAC1 METTL25B VPS54 SLC33A2 UBR5 VPS45 AGO2 RAD23A CDYL SUMF2 GAL3ST3 PITX3 CWF19L1 SF1 FAM135B P3H4 ITGA1 NT5C3B CYC1 RAB1B FAIM2 NKAIN1 ARRDC4 TM7SF2 TMEM106C UGP2 CACNB3 GRAMD4 PKD2 PCSK7 MGST1 RAI1 PLEKHB1 TMSB4X CATSPER1 CALR MRPL24 SLC22A24 KCNT2 FCGR2B KCNH4 STATH CSN1S1 CENPC KCNAB3 NQO1 SLC38A1 DCST2 RAD1 SH3BP5 MTX1 RREB1 CEPT1 GCDH RFNG MAST1 CYP11B1 IDI1 CPQ NT5C2 MROH1 MRPS30 GCK COMMD5 DSCAML1 WDR74 ACTR1A CEP68 BRMS1 CELSR2 SLC37A1 CCDC83 ZNF34 ATG2A PPRC1 ISG20L2 DHX58 WDR70 FYB1 NTRK1 STAT5B PGLYRP3 TAF6L HERC1 TSGA10IP HCN3 NOLC1 SLC3A2 TBC1D22A CRADD RERGL ACLY DYDC1 SF3B2 RETREG1 KLHL11 ELAPOR1 DYDC2 PEAR1 GOLT1A TNRC6B VAMP2 PLEKHA6 OTUD7B SDHAF2 TMCC2 ZNF286A LELP1 WDR37 DUS1L PKLR EFNA3 TOM1L2 TAF13 HDGF TRAPPC8 CNTN2 FKBP10 FCRLB MTHFD2L SHC1 MRPL48 NIPAL2 DNASE2 SLC22A6 ENTREP3 ZBTB3 ZBTB7B RAI14 ETV3L INSL6 USP3 GHDC TRAPPC9 GPSM2 EXOSC4 KCNIP4 GPS1 GPT BOP1 CCNT1 ANP32E ELOVL3 DCST1 HES7 SWT1 SUCO SLC39A4 GPAA1 LY6D H2BC21 FGD4 OPLAH ART1 PBXIP1 POLM CA12 FCRL3 OSMR FOXH1 STAT5A EIF1AD NIPBL POLD2 SDC2 TEKT3 CSN3 SCN8A SLC68A1 FBXL22 FLAD1 SLC4A4 RELCH ZNF706 TMEM143 HCRT PDLIM5 ZBED6 RECQL4 TAGLN S100A10 SULT1E1 DPM3 SH2D2A PHF20L1 UGT2B4 VIRMA LRRC71 PPP2R5B LYRM4 SLURP1 PFKM CDRT4 CEP164 TNFRSF11A VDR CHRM1 SLC50A1 DNAJB13 MRPL49 TRAPPC1 YTHDC1 KAT2A NUP155 SOX13 PICALM GMDS PPARA HNRNPLL CSF2RB GPHA2 RPAP3 NOB1 MPST TST PIGC PAFAH1B2 RIN1 SCAMP3 ZNF7 HOOK2 INSRR ABO SEC16B RGS22 PARVB ARHGAP39 GIGYF1 ZCCHC17 EPO FBXO43 RHOG RAB5C PSCA STAT3 SMIM13 PGAP2 YWHAZ ADH4 RNF214 LTF C2CD3 RAB6A YIF1A GBF1 ZFTRAF1 DHRS3 NFKB2 KRTCAP2 PLEKHO1 SAC3D1 BACE1 CSN2 ERN1 GTPBP4 TMEM151A NES CNNM2 FMNL3 NCF4 ODAD4 KCNN3 RAPGEF3 SLC29A2 POP1 NXF1

Column: 12711_2020_556_MOESM8_ESM.xlsx-gene_positions-gene
Caption: The DAVID functional annotation tool clustered **8**  Additional file 8: Table S5. DAVID analysis for fat percentage. Three clusters with the highest enrichment scores according to DAVID functional annotation clustering for genes associated with significant variants in the meta-analysis for fat percentage
Genes (26): PTDSS1 FASN PAEP BCAN PMVK LAX1 HSD17B12 MECR PCYT2 CHI3L1 GRIN2B FDPS GPAT4 ACACB C9 C7 C6 PABPC1 GFUS FABP3 SCD CSN1S1 ST8SIA1 LALBA VWF EGFLAM
